Paper: PMC7796189
Source: Rummagene, which extracts columns of genes from supplementary tables. Genes are given as human symbols even where the study used another organism, and not in the table's order.

Column: bsr-41-bsr20203456.nxml--Gene_name
Caption: s, and final extension at 72°C for 10 min. Specific primers are shown in **Table 1**  Specific primers used in PCR assaysHIF-1αVEGFGLUT1NOX1NOX2NOX4NOS3GAPDH
Genes (7): NOS3, NOX4, NOX1, SLC2A1, CYBB, GAPDH, VEGFA
